Source: Rummagene, which extracts columns of genes from supplementary tables. Genes are given as human symbols even where the study used another organism, and not in the table's order.

Genes (2327): AGTR1, ZNF75A, AGPS, KATNAL2, EDIL3, HSF4, CDH4, SLC12A5, STK32A, RPE65, FTL, LEF1, SAMD5, BCR, KIAA1217, NRARP, SRSF8, LAMA5, NDUFV2, MDH2, MMUT, TCF7L1, FNDC3A, CATSPERG, LTA4H, HERC1, IMPACT, JPH3, SRPRA, IGIP, MAPK15, RERE, IRX1, RNF215, NEGR1, OPCML, CYP26B1, LTBP4, NEUROD1, HTT, ZNF408, SCUBE1, TSHZ2, GABRB2, NPPC, SIK2, NES, INAFM1, FAM229A, SCD5, TULP3, RPL10, CHD5, FOXK2, BTBD9, SPMIP1, RCN1, NOAZFP, SETD9, MRPL55, FAM110B, MVK, OLIG3, SLC24A3, FMO5, MGAT4C, RPL23A, HUWE1, NRG1, VPS13D, RAB3C, RNF103-CHMP3, NR4A1, WLS, CACNG8, COL24A1, EIF3M, SUN1, MMAB, PRKCE, TLE4, DOCK4, DRAM1, FTH1, CRY1, ITGA7, EBF3, MXD1, TRIM56, TSC22D4, NELFA, GALNTL6, BTG3, CCND1, THBS1, RNF166, CDH20, CEBPD, SSH2, SH3GL2, RPS14, PRICKLE2, DPP10, MFAP3, NPM1, ZMYND11, BEGAIN, TENM1, CLCN4, N4BP1, NUDCD2, ZNF77, TFAP2A, PFDN6, TRMT11, SRD5A1, ASXL2, TPI1, ZC3H12C, PNISR, IRF6, FAM13B, RPS7, LRP1, SLC2A13, NHLH1, PEX39, LOXL2, KIF3B, TECPR2, PRKD2, NEUROD2, RGCC, RFK, RPF2, RTKN2, CALB2, IDH1, PTPRZ1, ANXA1, SLC25A1, TAFA2, LINGO2, WDR89, FKBPL, METTL16, S100B, H1-2, RPL4, LPL, PTPN5, PCDHB2, U2AF1L4, LAMP5, LUM, DNASE2, LGI3, SLC2A3, EFS, MICU3, HMGN1, ZNHIT1, ETNK2, NGFR, CARHSP1, CALB1, ARHGAP22, TAGLN3, CENPF, SLC27A4, AFMID, ADIPOR1, THOC3, PEAR1, DICER1, NCALD, CTNNA3, EXD3, CPNE1, PALM2AKAP2, ZSWIM5, RASGRF2, EGLN3, UROD, PNPO, ZBTB38, SELENOK, LSM2, CREBZF, IL17RD, LPCAT4, BICD1, MCF2L2, RAD50, INPP5D, HMGCS1, SH3PXD2A, DNTTIP1, RPS29, NRM, PDGFRB, CDS2, ZFAND2A, MAP1LC3B2, RAB3B, BRF2, AKAP8, TSLIG2, TMEM164, TRIM9, SYNPR, RAB8B, WNK3, SMIM26, RNF168, FRMD3, TACR3, SPATA6, POLR2J, KIAA1549, MRTFB, LARGE1, RAB33A, DGKD, SUCLG1, RPL36, ODAD1, FGF14, NIPAL1, ADM, EML1, GPRIN3, RPAP2, GALC, DHCR24, MLF2, SLC26A8, VWC2L, COQ8A, ZNF213, PSMD8, DLK1, CCNB1IP1, AGAP1, TP53, CHGB, CLSTN2, GRIA1, ZNF714, CHCHD5, GCK, SRPRB, CPLX2, FGF13, CDH22, ELFN2, WASF3, CDK6, TRIM67, WDR7, RNF39, DHX9, PTPN23, CAMKV, PLCXD2, LMX1B, RPL27A, ATP6V1C1, PPFIA4, FSTL5, FOXQ1, CHRNA4, GRIN2C, ENDOD1, GOLGB1, CRABP1, RPN1, ZNF581, SYT17, ZNF692, DSEL, PSMA3, TRPV4, ST8SIA4, SEC13, RPL18, RPL7, KDELR2, MICB, DPP6, NCOA2, SOX9, HIPK2, PPM1H, TIMP3, KMT2D, SAR1B, BTG2, COL2A1, RPS21, FOXE3, SMCHD1, CCDC102B, RPL37, ZFHX3, H1-0, MAFA, KHSRP, RPS19BP1, UTP14C, SCHIP1, ST6GALNAC4, SYN3, MITF, TMEM81, HOMER1, NPNT, C1QL1, ADAMTS15, PQBP1, RPL35, ZNF598, CBLN1, RSAD1, CD36, E2F4, C1S, GOLM1, COX8C, SF3A2, UBALD2, CPNE4, TLX3, ARHGAP29, TBC1D3G, SCML1, WBP2, RPS11, HERC5, OGFR, PRAMEF2, ZBTB18, RETREG3, CD63, MYADM, FADS1, ISOC2, RPS9, CADPS, MAP2K6, CAPS, CD164, DBP, TDRP, BGN, ICAM5, TGFB1I1, ZEB2, LRCH4, CHD8, PIK3R1, CMTM4, RPL28, POU2F2, AP2B1, ATP5F1B, KCNB1, PRRG1, NPIPA7, NSD2, GDAP1L1, ACOX2, NXF1, SLC38A10, OGN, C7orf33, USP34, PCDH7, TMEM258, HTR2A, HES5, TDRKH, BUB3, YIF1B, AKAP8L, SCN3B, HNRNPL, TFEB, FAM43A, HSPA4L, ZNF641, GRID1, PCGF1, TRIM44, H3-3B, SLC25A3, TAF5, LONRF2, MEGF8, TMEM97, PBX3, XBP1, SLC6A1, MDN1, MBLAC2, TUBA4A, RPL19, ZNF20, PTMA, SCML2, LRP4, PLA2G6, SLC4A3, CDH8, YIF1A, MZF1, GRIA2, CSF1R, TIMM44, CEP44, KALRN, SULF2, C11orf96, SNRPD2, CREBRF, RASSF5, TMEM69, TMEM39B, BCAS1, ACADS, SLC39A13, TMEM9, AGO1, CCDC80, TTF2, PRPH, SV2C, MYBPC1, SERINC2, SYN1, SLC6A2, TTC39A, FBXO30, PHF1, NUGGC, ANKS3, MAGEE1, LDLRAD4, SLC16A12, FAM3C, PRDM8, DCN, MYCN, PRSS23, RAB9B, CDH15, RNH1, DDAH2, COX14, NCAM2, NLGN1, NEFM, EIF3D, VGLL3, RNF126, DDX55, PSMD3, MED19, SH3BGRL3, NABP2, CALHM5, NINL, KIF13B, AMER1, COMMD6, OST4, SST, RCOR2, ST20-MTHFS, GLRX5, AMOTL1, GABRG1, MATN2, GDPD1, CIMIP1, WSB1, DEDD2, SAP18, SPMIP6, PLEKHH3, DBNL, C1orf174, NHSL2, PATL1, LRP2, NDEL1, FAM219A, PCDH11X, SRRM1, RACK1, PRRC1, PTPRO, IFT20, RELN, B4GALT6, TSC1, NEUROD6, VIM, SCN3A, FGD4, LMOD3, EIF4G2, PCSK1, INSIG1, PLXNA4, MYO18A, ARHGAP42, GABBR1, TENM2, CLDN3, NRXN1, BBC3, SMARCA2, DTL, CREB5, FABP3, SPRN, KLF2, ABCA13, HMGCR, CSF1, RPL34, EFNA1, PRR20G, BCAP31, C17orf107, PHF20L1, PTPRD, YKT6, SYNJ2, CMC2, REL, FAT1, RPL29, PRSS27, TMEM259, NEURL1, PLD5, NOL3, CAMLG, ST13, GPRC5C, MALSU1, TNFRSF10D, IL1RAP, GSDME, LRP1B, SNX30, ARHGEF2, AKAP9, RAB24, ARL10, SPTAN1, PTPRE, DGUOK, KLHL13, SLIT2, TC2N, SLFN5, PHB2, RPL39L, KIDINS220, RASD1, ANKZF1, NR2F2, MRPL4, UNC5CL, MAN1A1, SCRT2, RHOH, LYPD5, MYCT1, GCAT, COA8, CPNE8, RALGAPA1, ATP2B1, MVD, CA9, ATP2A3, ATP1A4, EIF3I, DHX32, CNR1, RIMS4, SORBS2, TMEM205, GNG8, ATRN, CCNK, EMP3, ZNF804B, PARVA, CD82, MRPL2, TBCK, GASK1A, PIM3, MPHOSPH8, LRRTM3, DBH, PLXND1, LRRC61, PLEKHG1, TMEM269, MAVS, NOS1AP, RPS24, DZIP3, EFNB2, CNTNAP2, GRM7, TBC1D7, KRT8, WIPI1, IQCE, CCDC28B, SMG6, CLCN6, MEF2C, RNF145, BMPR2, MYO1B, AAK1, MORF4L2, SCYL2, NR1D1, CNP, CDH13, HECW1, CHD9, EEF1AKMT3, GRIN2A, RPLP0, ANO5, TFAP2B, PYROXD2, RPS15A, CORO2B, RPS6KB2, ANKRD17, MAP1B, SGPP2, RAD54L, USP36, NDP, SLC6A20, NRIP3, MAT2A, RPL35A, KIF19, DCXR, MGLL, SCARB1, LUZP2, MRPL40, IFI27L1, ZBTB20, ACAT2, ARHGAP26, GPRASP2, EPB41L1, MAP1A, FAM171B, HECTD4, EXOSC5, BANF1, NMRK2, ABLIM3, ZCCHC12, KMT5C, KXD1, TPT1, ONECUT2, PITPNM3, SSR4, CHRM3, TYK2, REEP6, DRAM2, ARHGAP32, PELP1, KCNH6, PCBP2, SLC19A2, ZC3H12B, GAL3ST1, NFKBIB, C12orf57, CUX2, FLRT2, POU4F1, SNRNP70, FST, LDLR, ATP8A2, TMED3, TMEM178B, RAB27B, SGTA, BOLA2B, CROCC2, SRSF4, NGDN, CAVIN2, MRLN, JAG1, UBXN1, BRINP2, NAPB, RNF187, MDGA2, WNT8B, EIF3F, CACNA1I, SMCO4, TIMP1, HS6ST2, ZNF462, ALKBH7, PHLDA3, NUDC, DOC2B, STOX2, UBTF, CNTN1, IGFBP4, POLR3A, AXIN1, P4HA1, HDDC2, WHRN, APBA3, ZBTB7B, TEX2, AKAP12, IGFBP6, VKORC1, NFKB2, TECR, TEX14, CCND2, LAMTOR4, PLXNC1, SEMA3E, GOLM2, CIC, EBP, GUCY1A2, SNAPC2, MAP3K9, MFSD2A, RPL13, HIF3A, AJAP1, TIPE3, CCDC59, NTHL1, RNF213, ASCC3, TANC2, DDX39A, TRMT112, NTSR1, NEFL, TFPI, RALGAPB, SPARCL1, GLTP, LRBA, B3GAT2, MAGI2, LENG8, CALCA, MYLK, PDZD2, PRSS8, DYNC2H1, OTUD1, IKZF1, HS2ST1, RPS3, KRT10, H2AC11, HK1, EMD, IGF2BP1, NFKBIL1, RGS17, WNT4, H2BC11, PLPPR5, DPYSL5, POLE3, MASP1, NANS, ATXN2L, SAT2, MAP2K5, ADGRL2, PRR14L, LRIT3, UQCRHL, LRRC23, CDH18, SAT1, CA8, EFR3B, MAPK7, NDUFS8, NELL1, ESM1, HCRTR2, GABRA3, VPS8, CCDC107, ACER2, H2AZ1, ZIC2, PCDH1, BNIP3, NUP188, EPB41L4B, GABBR2, DHFR, ASIC2, MICA, PPIE, DMXL2, COL21A1, SHROOM2, MEIS1, RAB31, RAX, ANGPTL4, H1-10, CDKL5, PCSK9, PRAME, CAMTA1, PTPN13, FIGN, ASXL3, SESN1, RASSF1, EAPP, GABRE, MPDZ, ACSS1, XKR4, UTRN, NDUFS5, PLA2G3, DOCK3, KIF15, IRAG1, WIF1, NWD2, COX5B, S1PR1, CALN1, CRYZ, RPL6, DMBX1, MAGED4B, SSH1, FZD3, SYN2, AQP1, SCN9A, NDUFB7, PNPLA3, MRAS, LRRC1, TMEM11, CEP126, RABEP1, GABRG2, RPS6, ABCA1, DNPEP, FAT3, LIX1, ZFYVE21, YRDC, STON2, ZSCAN29, VAPB, RPL21, DNAJC6, SACS, EMC7, MCC, GALNT8, FREM2, ST18, SLC16A2, KDM6B, TNMD, MMP16, FAM117A, TRAK2, GUCD1, SLIT3, GRM5, DCBLD2, USP9X, MGST1, MMRN1, CEBPB, BSN, FHDC1, DGKI, ANGPT1, SMIM10L2A, LHX5, PNMA5, PIM1, RBM39, KCNN3, RAB40C, FBLN1, SND1, TRMT1, AMPH, PRKG1, FBXO8, N4BP2, MKI67, NXT1, PCBP3, CAMK2A, ZFHX4, ZNRD2, DDIT4, CDK9, SCAF4, CCDC90B, MAN1A2, CHRDL1, CPT1A, MAST4, DLL1, EOLA2, PPP1R14C, LGALS1, MEIS2, CNTN3, RYR3, BMAL2, PPP1R9A, NUBP2, CNEP1R1, CD99, PROCA1, RPL18A, PLP1, TMEM14C, TDRD7, CALR, ATRX, ACBD3, PATJ, CELF4, TTLL3, CYRIA, TMEM132D, BAIAP2L2, POLR2G, GADD45A, CRLF1, NHS, CDH9, NCS1, RANBP2, CASK, PPP2R3A, ZYX, CROT, DCAF13, RFX3, MRAP2, AGO2, UBE2S, NSD1, PPP1R15A, PAX6, LRRC7, FAM163B, ZNF236, P4HB, STAC2, JUNB, DNM3, NOVA1, GASK1B, AFF2, SDCBP, TUT1, PRKCA, RNF152, XPNPEP3, RCAN1, C1orf52, DEXI, TMSB10, MYH10, BABAM1, RPL39, CHL1, SNRPA1, PER1, SCN4B, NR4A3, ZPLD1, NTNG1, METTL5, SMG9, CACNG2, CCDC177, DIP2C, CPNE9, PGM3, HECTD1, RALGAPA2, CLK1, DNAJB9, PUSL1, BHLHE22, DDC, XPR1, ABHD2, RPS19, NR4A2, ANPEP, SIK1, RPL38, GABRA2, PAK5, DNHD1, NEBL, MED8, BMP8B, EDNRB, CCDC184, TNIP1, HSD17B7, CNKSR2, SPATA13, TM2D3, SEC61G, PLPPR4, NHLRC4, BRINP1, CADPS2, RNF150, EFCC1, RBFOX3, KHDC4, CCDC9, ATXN7L2, MAF1, FAM78B, CCDC88A, NNT, SRSF5, SLC35D3, TGFBR1, BLVRB, TRAPPC2B, TOB1, TSPAN11, CDYL2, PCDH10, ADAMTS3, FGFBP3, TIGAR, ZNF540, TNFAIP3, CLCN5, HOATZ, INHBB, SPTY2D1, LAPTM4A, ELMO3, MTCL2, RTL6, KDELR1, EIF4EBP2, DHRS3, ERC1, SLC17A6, ARPP21, LTBP1, DUSP1, NSF, IFITM10, GPR22, CXCR4, PHACTR2, SYT9, P3H1, SSR2, ASF1B, DAB1, SERP1, COL1A1, RAB11FIP4, KCNB2, FRMD4A, FIGNL1, RIC3, PHC2, FDPS, SLC32A1, AOC3, APOE, PAX7, ANGPTL6, HAPLN3, THRB, C5orf34, ATXN1, TRIM22, MSMO1, FHOD1, WDR1, KIAA0232, VPS36, SP5, TMEM72, KLF16, ITSN1, KCNS2, AMER3, SAMHD1, POU3F4, SLC17A7, PKD1, NFIB, MRPL21, BTRC, ASIC3, BECN1, RAB34, KLHL23, SCD, DNAAF4, RPH3A, PPP2R2C, ZFHX2, COL6A1, CIRSR, CCDC17, PRTG, TMEM266, ADAMTS4, RUNDC3B, NEDD4L, SCNM1, NR3C2, PAX2, CIAO2B, USP24, MGP, PMAIP1, FEM1B, BUD23, OXTR, TBCD, NDUFS2, TKT, CHCHD2, NDUFA2, PHYHIP, HHIP, EFHC2, SALL1, GDF7, HSD11B2, ZBTB4, SLC18A2, POLR3B, PRADC1, TRIM4, FNIP2, DHCR7, RGL3, AGL, ZWINT, CD9, ERH, PCDH15, MCM4, GPC6, HLA-E, FAM86B1, CHRNB2, ATP1B2, SLC6A11, PEAK1, MYDGF, C4orf50, CBFA2T3, GPC1, CTNNA2, TBX21, PLEKHM2, MCM10, SYT4, NRG3, KLHL29, EIF3K, RC3H2, FBLN2, IL11RA, SNAP91, ANO3, ADGRG1, PAQR8, SLC1A5, RPL13A, ARHGEF3, SGIP1, SERPINI1, DCHS2, MEX3B, RPSA, MOB2, DIPK1C, CNTNAP5, NPAS3, LIFR, KLHL42, PHF21B, GSTK1, FUT9, ZNF512B, WNT5A, ST8SIA3, HERPUD1, EIF3G, COL6A3, ATF4, SYT16, DAZAP2, KLHL36, YTHDF1, IGFBPL1, THSD7A, NDUFA12, LDAF1, UNC119, NRIP2, ZCCHC7, HSPB1, POLR3H, ENO1, ARRB1, SUPT5H, PGAM5, PTBP2, RPL14, BTBD8, RPL11, DPM3, APOL2, H2AC25, MID1IP1, KCNMB2, SSTR1, SPTBN1, APBA1, ETFB, ZFYVE9, SPMIP4, EDF1, SIPA1L1, TRIO, TUB, DACH2, GALNT15, IFI44L, MICAL1, FAS, SCUBE3, DUSP18, PLCXD3, AP5M1, C1QL3, MAP1LC3B, DAGLA, YWHAB, ADGRL3, GOLGA5, SYNPO2, SFSWAP, ENO2, SOX10, LSM11, SPATS2L, RSPO1, CNBP, ADRA2A, BARHL1, ACSS2, ABCA12, RPL41, STC2, PNMA8A, ZNF287, MT-ND3, ZNF106, LPIN2, DSCAM, ABCD2, PCLO, GEMIN8, FAM53B, NOPCHAP1, CCNG2, RANBP17, GJA1, DCAF11, MELK, CELF5, VPS13C, DNAJC4, HSPA6, ETV3, MAB21L2, SYNE3, BRD2, AIP, POP1, EMILIN2, RFNG, RARRES2, ERC2, KLF6, ABCG1, KLF10, C5orf24, NALF1, UBAC2, SNX3, ARL6IP6, TEX9, C8orf34, NSA2, BOLA1, ITGA6, PSMB3, FGF1, TKTL1, RPL24, UGGT1, FBXO25, BCL3, COL3A1, SREBF1, SIK3, GLRA2, RNF5, DNAJB1, PHOX2B, JUND, SFT2D1, RCE1, BHLHE40, MARVELD3, RASSF10, SLC1A1, KLRF2, SEMA5A, KCNC4, HCN3, VPS50, CPD, NEXMIF, AVEN, LSM7, PCDHA4, RPS3A, SLIT1, KDM4E, NPW, AURKAIP1, ARHGAP44, MYO10, GRIK1, DBR1, AAMP, PARM1, RPL10A, DNAJC3, COL11A1, TSPO, SEMA3D, KCNK10, GALNT17, ATF5, RPL32, RPL9, USP47, CCDC12, GDF11, TNXB, HSPA1A, MAPT, BSX, PPIA, PDE4B, RTL8A, CLPP, TGFBI, BCAR3, PLCB4, ATRNL1, GRM3, PLSCR4, SYNE2, TMEM200A, CDKN1B, PCDHGC4, TINCR, ARNT2, EN2, SYVN1, H1-3, CACNB2, GPR27, SWI5, DDN, HNRNPC, TRMT9B, SYTL4, REV3L, AKAP17A, RSRP1, SLC6A17, ASS1, CD163, PAQR6, RELA, NACA, RALY, DNAJA3, RAD23A, ABT1, DCLK3, BRIP1, TP53RK, TRIP10, ANK2, KCNJ2, PSMD10, FAM169A, FAM241A, ARRDC3, RASAL2, TPD52L2, FOXRED2, HIVEP3, SELENOM, CNTNAP3, CD46, IL13RA1, NTRK1, ZFAND2B, PES1, CSMD3, ACTR5, KIF1B, PARP8, RTN4RL2, PTTG1IP, LAMA1, CDC42BPA, SHANK1, NTAQ1, NOMO3, VTCN1, CACNG5, MAP2, PPL, ZHX3, TTC9, RBM3, ZIC1, CATSPER3, EPCIP, DSCAML1, WASHC5, ABCA4, ATP9A, CREG2, TMEM214, SLC27A1, DDIT3, PPP1R13B, PEA15, BCAN, IRS1, HTR1B, PRDX5, RHBDF1, COL4A3, NDUFA1, PNRC1, MMP23B, NBAS, YIPF5, HEXIM2, DNAJC13, RGS2, GORASP2, CIB1, SLC31A1, STX1B, SELENOS, DKK1, POLN, QPCTL, SLC29A4, SMNDC1, KLHL21, CSRNP3, RNF181, KIAA0930, NUPR1, SDC3, CHMP2A, GADD45B, EOLA1, PHF24, STUM, ERG28, TXNIP, MYO5A, SYT7, SEM1, PTMS, SAMD15, CERK, IMP4, MYCBP2, BNC2, RPS13, MZT2B, MRPL43, PDK4, NFKBIA, PCNX1, TNIK, N4BP3, HERC2, SEMA3A, PTRH2, ELOVL4, ATP2A2, DPP9, ATP6V1F, TRMU, IBSP, GTPBP6, MBP, ATG101, DYNC1I1, SH2B3, LANCL2, DYRK4, UBL5, PAK6, CREB1, CDC27, EIF3C, FASN, ATP2B2, OPRK1, RPS25, MPC1, ZNHIT2, ERFE, BACH2, RTRAF, KMT2A, SNX19, ZDHHC14, UNC5A, UBASH3B, WHAMM, GLIPR2, SLITRK3, CREBBP, BNIP3L, DTX4, FOXO1, BUD31, LHFPL2, SLC38A1, NSDHL, TBC1D1, SPRY4, LCMT2, PAK3, HGS, SYT10, SIAH2, CADM2, BAHCC1, CNOT3, MGAT5, FRAS1, EZR, HMGB2, IFNAR1, SPRED3, SP140L, NPC2, MRPL18, TBC1D9, SPRYD3, TTYH1, PCDHGB5, RASSF4, RPL3, SLC7A14, MED1, ABL2, NDUFS7, C1orf35, PFDN2, PNMA2, RABGGTB, TENM4, PPP1R18, PDZRN4, MACF1, SALL3, C19orf81, TCF4, NLGN4X, KLHL1, COPB1, THAP10, CLASP1, SYNE1, MAP3K3, CREB3, PRDM11, MXI1, ID4, FRG2C, TRRAP, DKK2, PAX5, PRXL2C, SCN2B, SEL1L3, SRSF6, BTF3, PDCD1, CKB, RAPGEF4, TUBG2, RPL31, POLR1A, TMX4, THSD1, KCNIP4, RTL1, PAM, PIK3R3, TAF13, LDAH, TMEM41B, PPP1R16B, FAM184B, UFL1, THAP3, FNDC11, CKS2, ARFGEF3, CACNA2D1, SYF2, CPEB2, CMSS1, ABCA5, COX6B1, VEGFA, SUZ12, IFT70A, ARHGEF12, PCDHGA12, TMEM256, CUTA, PREP, CACNA2D2, PTPRB, POU6F2, RASA4, MVP, HK2, CEMIP2, GRIN3A, PDIA5, LTAP1, TMEM208, ZNF830, EPHB1, ALKBH5, SLC25A48, MYO15B, LCNL1, BIRC6, HILPDA, NRSN1, CACNA1E, DUSP6, SCG2, R3HDM1, MFAP3L, CDHR1, THSD7B, RHOBTB2, CCR7, ELAVL2, CELSR2, PSMG3, TRIM33, RPL37A, PRKCSH, C19orf53, TBCC, GPR61, ETNK1, PON2, DAD1, CRACD, PRPF3, ASTN1, ZFP36, SUDS3, ANKFY1, CLASRP, CLSPN, ULK3, RPS6KA2, U2AF1, PCDH19, DOCK1, RNF113A, GOLT1B, FLRT3, IDI1, MCHR1, NPTX1, SDE2, HSPA5, LRATD2, WRAP53, ATP5MC2, ELOF1, SERF2, LRRC59, EIF4EBP1, HINFP, EEF1B2, NAP1L2, PARP2, FAM162A, TPM1, SDK2, HS3ST1, ZNF697, DYNC1LI1, RPL30, ARFGAP1, SURF4, STS, ZC3H10, PPM1E, SEZ6, POFUT2, RPLP2, PRKACB, ARHGAP20, PRKAR2A, DLGAP1, TTC9C, PPP1R3C, RPS15, KSR2, NOX1, ALCAM, TMEM229B, CSGALNACT1, PDZD7, PIGM, SCARF2, C5orf22, HABP4, NAP1L3, SLC9A6, LSS, CYFIP2, COL4A1, XAB2, FAM135A, COL7A1, RPL7A, FBL, SF3B2, STOML2, VWC2, TBX3, EXOC2, ZIC3, AXL, SLFN12, ARFGAP3, APOL4, SAMD12, LSAMP, EXOC6B, IER5, ENTPD3, FGFR4, NOP53, PRKCB, SMIM13, ANAPC11, GNL3, RALYL, FADS2, SLC5A7, HPCAL4, SUN2, UBR1, NAV1, RPS27A, ELOVL5, GPR153, NUP37, DYNC1H1, ZRSR2, SLC25A13, SHISA6, ELOB, CDR2, WARS1, VAT1L, HNRNPU, TLN2, NPRL2, FN1, SPATA31H1, SORT1, PHOX2A, INF2, SHROOM3, SCN2A, LMNTD2, NETO2, LRATD1, MAP10, PMM1, IFI27L2, ANGPT2, STOM, EHBP1L1, BLTP1, DST, MED10, TEX261, C1orf216, ITPRIPL2, DRD2, SERPINH1, ST6GAL2, GNPTAB, NFIX, RSPO2, SLC23A2, NADK2, DENND4A, TMOD2, THSD4, AK5, REEP1, SV2B, NALCN, FGF12, JMJD6, PDYN, YJU2, RASGRF1, PAPPA, LPAR2, DNAJC5, RPL5, NXPH1, SLX4, INSIG2, NKAIN3, NEUROG1, SQLE, ROBO3, FOLR1, GPR88, VLDLR, EFHD1, CTU2, RIMS2, GAD1, LAMTOR5, FAT4, ARF4, IPO9, IL36G, WSCD1, CACNA1C, KCNIP1, KCNJ13, NETO1, KCNK12, DNAJB2, UCN, CDK2AP2, C17orf100, RGS7, XYLT1, GOLGA6L9, SOX8, PLAGL1, LRRN3, RBBP8, RPS5, CBX5, TSPYL2, PREX1, UAP1, MRPL49, POLR2C, SRP54, SLC1A2, RPS8, EIF1AD, TIMM10, ABLIM1, PIP4P1, HELZ, MYL6, TP53BP1, PGAP4, IGSF8, SC5D, SGPP1, GPR50, NAV3, COX7C, HSPA1B, PSD3, RIMS1, DENND5B, ELP5, H2BC21, MAFF, NGB, GNAQ, HCN4, SIVA1, PEG10, TMEM65, ACD, SYT13, BRI3BP, CBX6, TH, SART1, CHGA, STOML3, SNTG1, SERHL2, SHTN1, SPTB, DCC, CRIP1, ZNF775, RCN3, FOSB, MICAL3, RPL8, KIF3A, NHP2, ARHGEF17, NCAM1, PRR35, CAMK2B, MCF2L, BTG1, MIB2, SNRPC, TMEM101, ZFPL1, SAFB2, COL6A2, RPS16, NEIL2, CDH10, BPIFC, IMPDH2, NKAIN2, ATP5MK, HIVEP2, CPEB3, HIP1, RPLP1, KLHL5, HEATR3, PLXDC2, HS6ST3, PNP, EN1, ALK, IGSF3, KIF26B, RPL23, COX4I1, MXD3, PHKG2, RGS6, POGLUT2, BCL11B, SNRPB, CA12, PRX, DOP1B, SF3B4, GAS7, ALDOC, UFSP2, GUK1, PIK3IP1, EIF2D, NEU1, B3GALNT1, SFRP1, RPL12, ECH1, APC, PRKAB1, PSMC4, STK32B, LZTS1, CLEC11A, AMOT, SLC4A8, PABPC1, RBFOX1, PDXDC1, RRP12, PRKCG, PTPRN2, RSL24D1, TRAPPC2L, SOCS2, TMEM150C, SLC9A7, PRDX4, RPS27, GAD2, SBF2, ZNF613, FOXO6, IGF2R, PCDH17, VDAC2, TMCC2, KCNC1, AGAP2, RPS12, ENC1, SRSF1, SALL2, FOXD1, NOL7, TSPAN2, LIPG, NARF, CSMD1, SH3PXD2B, COX7A2L, TF, GOLGA2, CFAP61, NAA30, ZGPAT, ANKRD37, THBS2, SEMA6D, BAG3, GPR12, SREBF2, FDFT1, ARFGEF1, MECP2, MDM2, COL11A2, NCBP1, DNAJB5, WDR74, DNAAF9, FAU, KBTBD6, ADCY1, CLDN6, TACR1, IKBKG, EPHA6, HEY2, RPS20, MED30, HSPA12A, ZNF135, SF3B5, CLK3, DMRTC1, SLC36A1, RBMX2, ACTL6A, TBC1D17, RAB26, NDUFB10, ADGRB3, PTCHD1, MATK, PRKDC, ANK3, CITED1, DCLK1, TEAD1, KDM3A, KCNA4, SFXN2, NOTCH2, WNT2B, PTGFRN, HNRNPUL1, UNC13C, PGM1, GUCY1A1, AKR1A1, MAGI1, DUSP4, RTF2, EIF1, CYP51A1, PDE9A, NUB1, FRRS1L, TAF7, BCL6B, ERF, GPR4, TRIM52, NDUFAB1, ALG3, CD47, SPG11, BMP2, ARF1, RGS4, FHIP1B, ALKBH2, NBEA, TRIM2, POLR2A, SLC16A3, PTN, EIF3H, PARD3B, KLC4, POLA1, DLG5, ACKR3, GPR26, GDA, GNB4, BMP7, TRIB1, TMEM63A, PDE3A, GRIK2, FBXL12, GRIA3, SSTR2, SPIN1, SAMD4A, RPS4X, WDR55, FAM217B, PLPP5, CACNA2D3, RTN4R, CNTN5, CFAP144, FBXO41, SLC25A26, RASL11B, WDR45B, SYNGR4, CRTAC1, CNTNAP4, PGAP1, ZNF521, ZC3H7B, POLR3D, SEMA3B, YBEY, PBX1, CRELD1, PSMA7, MGA, MOXD1, ATAD3B, ACTMAP, PIR, PCDHB16, ARL4A, SLC3A2, CUL5, GNAL, UQCRQ, MRPS12, MFAP4, GPX4, TRAPPC6A, UNC5D, NPEPPS, ARID3A, SYNM, SEC61B, SLC41A1, LGALS3, SRGAP3, POLR1H, ATP5MC1, PFDN5, UBA52, ALG2, KAT8, STARD4, RPS18, GRIN2B, DOK5, MYT1L, CYP4X1, AKAP13, SLC39A7, OLFM3, SPOCK3, STXBP6, ASAP1, CRYAB, AMH, GABRG3, MBTPS2, KYAT3, UBR4, KCND2, DUSP16, FAM135B, SPOCK1, RPS26, RGS16, STT3A, GLIS1, RESP18, PTEN, OSER1, MIIP, ZNF263, CCDC61, NIBAN2, ANK1, DOK6, PDGFB, IKBIP, CDC25A, RRAD, ZMYND12, CD37, PGM2L1, HTRA3, NCOA5, ARID1A, SMIM29, KIAA1549L, YIPF2, CD81, EXO1, WDR54, ZNF518B, GET4, TNPO1, DLG2, PTPRT, TMEM132B, SCAMP1, PTPRM, PTPRR, KNL1, SHC3, FXN, LRFN5
Column: mmc3.xlsx-D56_2Gy_14d-gene_name

Paper: PMC11834077 (part 9 of 9)
